Paper: PMC8921259
Gene lists read by software from the paper's tables and supplementary files (Rummagene). Names were converted to human gene symbols, whatever the organism studied; row order is not kept.

Column: fimmu-13-851169.nxml--Phosphorylation_Target
Caption: increased expression of HAPLN1 in RA-FLS may be beneficial for joint protection (141) ( **Table 3**)  Key kinases and phosphatases that regulate inflammatory cell deathRIPK1Phosphorylation (–)RIPK3Phosphorylation (+)Ppm1bP53GSDMATAK1Dephosphorylation (+)BECN1PKC
Genes (6): AKT1, BTK, MLKL, NLRP3, RIPK1, RIPK3

Column: fimmu-13-851169.nxml--Targets
Genes (6): BECN1, GSDMA, PRRT2, RIPK1, RIPK3, TP53
